Gene lists read by software from the paper's tables and supplementary files (Rummagene). Names were converted to human gene symbols, whatever the organism studied; row order is not kept.

Genes (30): ERBB3 CLDN4 COL1A1 CDH2 GRHL2 CLDN7 COL6A1 ESR1 CORO1A ARTN ITGA5 ESRP1 ABCA12 CDH1 FN1 ITGBL1 COL1A2 FXYD3 EPCAM CLDN3 GREM1 DSP CKMT1B COL5A2 CD24 COL5A1 COL3A1 ECM1 ESRP2 CKMT1A
Column: biology-15-00265.nxml-Table_1-Genes_Upregulated_in_BC

Genes (27): MLPH TSPAN1 MST1R PLIN3 POSTN RAB25 SPRR1B MGAT5B PKP3 KRT18 MAL2 OCLN SERPINE1 SAMD9 SPINT2 PLP2 LAD1 ST14 THY1 TCF3 MMP3 TGFB1 MMP9 VCAN SYK LRRC1 S100A14
Column: biology-15-00265.nxml-Table_1-Genes_Upregulated_in_BC_1

Genes (30): COL17A1 KRT16 DCN DNAJB4 ABCC4 JAG1 ITGB1 ABLIM1 ALDH1A1 ITGA6 ALDH1A3 FBLN5 KLF10 IL1B ADAM9 DCBLD2 IL4R KLK5 KRT15 FGFBP1 CD44 ELK3 AXL EGFR GNG11 GJB3 CDH3 ACSL4 ANXA8 KRT14
Column: biology-15-00265.nxml-Table_1-Genes_Downregulated_in_BC

Genes (30): MCAM SOX10 SNAI2 PRKCH VIM TP63 KRT5 SERPINB2 S100A8 ZEB2 SEMA5A LIFR TWIST2 THBD RGL1 WNT5A PMP22 SAA1 NR2F1 TWIST1 PTX3 TFPI KRT17 TGFB1I1 NRP1 S100A2 ZEB1 LAMA3 PRRX1 TBX3
Column: biology-15-00265.nxml-Table_1-Genes_Downregulated_in_BC_1

Paper: PMC12896715
